Paper: PMC8616055
Gene lists read by software from the paper's tables and supplementary files (Rummagene). Names were converted to human gene symbols, whatever the organism studied; row order is not kept.

Column: cancers-13-05662.nxml--Tetraspanin
Caption: cell is important for the process of cancer invasion or the appearance of metastasis (**Table 1**)  Role of tetraspanins in malignanciesTSPAN 1TSPAN 8TSPAN 13CD9CD63CD81CD82CD151
Genes (5): CD151, CD63, CD81, CD82, CD9
